Source: Rummagene, which extracts columns of genes from supplementary tables. Genes are given as human symbols even where the study used another organism, and not in the table's order.

Genes (9): PSMD1 PSMD3 PSMD8 PSMD11 FXR2 PSMC4 PSMD14 PSMD6 PSMD13
Column: cells-12-02807.nxml--Functions
Caption: an apparent effect of APH treatment on iso6 interactions with either FXR1P or FXR2P (**Table 3**)  Fold change analysis of proteins associating with GFP-iso6 in APH-treated U2OS versus mock-treated U2OSPSMD13CASKPSMC6PSMD4NKTRPSMD14CPSF1ADNPNIP7MRTO4BRD4LPCAT3RFC2PCF11NOL7YLPM1ITM2BTRMT1LPLBD2PPA2PSMC4AURKBPSMD7

Genes (19): PSMD11 HP1BP3 APP PSMD1 ECT2 WDR36 PSMD6 FXR1 LRP1 PAK1IP1 RPL10A FXR2 WDR3 TOP2A PSMD2 PSMD8 PSMD3 KIF22 PI4KA
Column: cells-12-02807.nxml--Genes

Genes (23): PSMC6 PSMD14 MRTO4 TRMT1L BRD4 PCF11 RFC2 PLBD2 NKTR PSMC4 PPA2 CPSF1 LPCAT3 PSMD13 ITM2B AURKB NOL7 PSMD7 NIP7 ADNP PSMD4 YLPM1 CASK
Column: cells-12-02807.nxml--Genes_1

Paper: PMC10742089
